Paper: PMC9276790
Source: Rummagene, which extracts columns of genes from supplementary tables. Genes are given as human symbols even where the study used another organism, and not in the table's order.

Column: 41398_2022_2040_MOESM1_ESM.docx-8-Protein_name
Caption: matching the 5 DLPFC and 7 ACC of BD patients, respectively (See Supplementary Table **1·1–1·2**)  supplementary material
Genes (19): PDLIM5, PFKP, STXBP1, SDHA, MYH9, OGDH, GOLGA2, VPS4A, DBN1, PDCD6IP, MSN, COX5B, CNTN2, DBNL, HSP90AA1, PFN1, SYN3, NDUFA10, PRNP
